Paper: PMC13732749
Source: Rummagene, which extracts columns of genes from supplementary tables. Genes are given as human symbols even where the study used another organism, and not in the table's order.

Column: Table1.docx-0-Gene
Genes (12): PKM, PFKL, LDHA, LDHB, GAPDH, PFKM, PGK1, PGAM1, HK2, HK1, ALDOA, ENO1
